Source: Rummagene, which extracts columns of genes from supplementary tables. Genes are given as human symbols even where the study used another organism, and not in the table's order.

Genes (12): BDNF DBH DRD1 DRD3 HTR1A HTR2A HTR6 MAOA SLC6A3 TFAP2B TH TPH2
Column: 1744-9081-2-24.nxml--Gene_Name
Caption: was performed at the Laboratory of Molecular Psychiatry of The University of Arizona for **2**  Polymorphism DescriptionsTFAP2BBDNFSLC6A4_IN/DELSLC6A4_VNTRDRD4_IN/DELDRD4_VNTRHTR2ASLC6A3rs165599 COMTDRD3DRD1HTR6re4680 COMTMAOAHTR1ADBHTPH2TH

Paper: PMC1526442
